Paper: PMC9592078
Gene lists read by software from the paper's tables and supplementary files (Rummagene). Names were converted to human gene symbols, whatever the organism studied; row order is not kept.

Column: fnut-09-986639.nxml--Unnamed_0
Caption: (Figure 3E). The docking score of the 10 receptors with cellulose is shown in **Table 1**  Results of molecular dockingBCL2L1CDK1CXCR4FGF2HRASHSP90AA1IL2STAT3TERTVEGFA
Genes (10): BCL2L1, CDK1, CXCR4, FGF2, HRAS, HSP90AA1, IL2, STAT3, TERT, VEGFA
